Paper: PMC2213678
Gene lists read by software from the paper's tables and supplementary files (Rummagene). Names were converted to human gene symbols, whatever the organism studied; row order is not kept.

Column: 1471-2164-8-400.nxml--Gene_symbol
Caption: Gene expression differences detected using the BOTL microarray platform were validated using a MX**3**  Real time qRT-PCR primer sequences, optimum primer concentrations and amplicon sizes for all validated genesH3F3AACTBADAM17AKT1BCL2CCL1CD81CD84CXCR3EEF1GGAPDHIER5IFNGIL2IL4IL8IL16MCL1NFATC4NFKB1PHB2PRKCB1RPL19RPS6KB2STK17BTBK1TLR2TLR4TNF
Genes (29): ACTB, ADAM17, AKT1, BCL2, CCL1, CD81, CD84, CXCL8, CXCR3, EEF1G, GAPDH, H3-3A, IER5, IFNG, IL16, IL2, IL4, MCL1, NFATC4, NFKB1, PHB2, PRKCB, RPL19, RPS6KB2, STK17B, TBK1, TLR2, TLR4, TNF
